Paper: PMC12137063
Gene lists read by software from the paper's tables and supplementary files (Rummagene). Names were converted to human gene symbols, whatever the organism studied; row order is not kept.

Column: fonc-15-1579282.nxml-Table_1-Group
Genes (6): MAP1LC3B, GAPDH, ATG5, TNF, BCL2, CD46
